Gene lists read by software from the paper's tables and supplementary files (Rummagene). Names were converted to human gene symbols, whatever the organism studied; row order is not kept.

Genes (214): A1BG, AAMDC, ABCF1, ACAT2, ADNP, AFM, AGA, AKAP12, AKR1B1, ALB, ANP32A, ANP32B, ANP32E, AP3B1, APOA4, APOC3, APOH, ARHGDIA, ARHGDIB, ARL2, ATP5F1E, ATP5ME, ATP5MJ, AZGP1, BCLAF1, BKGD, BRD4, CA1, CALCOCO1, CALR, CANX, CARHSP1, CAVIN1, CAVIN3, CBR1, CBX1, CBX5, CCAR1, CD163, CD180, CDC37, CDC42, CHD4, CLIP1, CNRIP1, COXFA4, CP, CRELD2, CSRP1, CST3, CTSC, CZIB, DDT, DEK, DNAH5, DNASE2, DPM3, DYNLL1, DYNLL2, DYNLRB1, EIF1, EIF3C, EIF5, ELOB, ENO1, EPB41L2, ERH, ESD, ETHE1, FABP5, FAH, FBN1, FCHO2, FDX2, FHL1, FIP1L1, FKBP15, FKBP1A, FKBP2, FOLR2, FTSJ3, GC, GCSH, GIMAP7, GLO1, GLRX, GRIPAP1, GSN, HEBP2, HINT1, HNRNPUL2, HSP90AA1, HSP90AB1, IGFBP7, IK, IMPA1, LGALS3, LMNB2, LOC102724023, LSM3, LSM4, MAGI1, MATR3, MFAP5, MIA3, MOCS2, MPST, MSN, MT-ATP6, MTAP, MTPN, MYL12B, MYL6, NAP1L1, NASP, NDUFB9, NDUFS4, NEDD8-MDP1, NIT2, NME1, NPC2, NQO2, NUCB1, NUCLEOLIN, NUDT1, NUTF2, OPTN, PACSIN2, PAFAH1B2, PAFAH1B3, PALMD, PDXK, PEA15, PEBP1, PES1, PGAM1, PGM1, PHPT1, PIR, PITPNB, POLR2D, POSTN, PPIA, PPIL3, PPM1G, PPP1R12A, PPP2CA, PPP2CB, PREP, PRKCSH, PRPF40A, PSIP1, RAC1, RAN, RBM26, RBM28, RBM3, RBM39, RBP4, RBX1, RNASET2, RPS15, RPS17, RPS20, RPS21, RRAGC, RSF1, S100A11, SAFB, SART1, SDF2L1, SEC63, SELENBP1, SET, SF3B2, SLIRP, SLK, SLTM, SMARCC2, SNAP47, SNRPD2, SOD1, SPTAN1, SPTBN1, SRRT, SRSF1, SRSF5, SSR2, SSRP1, ST13, STK10, SUPT6H, SYNE2, TBCA, TF, TOP2B, TPI1, TRMT112, TTR, TXN, TXNL1, U2SURP, UBE2G2, UBE2V2, UBTF, UFM1, VKORC1L1, VPS29, WBP11, XPC, XTBD1, ZMAT2, ZNF207, ZNF326
Column: 12014_2020_9300_MOESM2_ESM.xlsx-Table_S3-Unnamed_3
Caption: all five tumors that were studied. A representative example is shown in Additional file **2**  Additional file 2: Table S1. Percentage of tumor and stroma in each OCT/LMD sample before and after laser microdissection. Table S2. Number of proteins quantified in each sample. Table S3. Differentially expressed proteins between FF/HOM and OCT/LMD-T. Table S4. Differentially expressed proteins between FF/HOM and OCT/LMD-TS. Table S5. Differentially expressed proteins common between FF/HOM vs OCT/LMD-T and FF/HOM vs. OCT/LMD-TS. Table S6. Differentially enriched GO Terms between FF/HOM and OCT/LMD-T. Table S7. Differentially enriched GO Terms between FF/HOM and OCT/LMD-TS. Table S8. Differentially enriched GO Terms common between FF/HOM vs OCT/LMD-T and FF/HOM vs. OCT/LMD-TS. Table S9. Non-significant differentially expressed proteins between OCT/LMD-T and OCT/LMD-TS. Table S10. Non-significant differentially enriched GO Terms between OCT/LMD-T and OCT/LMD-TS. Table S11. Trended differentially expressed proteins between OCT/LMD-T and OCT/LMD-TS using paired analysis. Table S12. Differentially enriched GO Terms between OCT/LMD-T and OCT/LMD-TS using paired analysis. Table S13. Select stroma-associated GO terms from Table S12 and the proteins from Table S11 that map to them

Genes (168): AAMDC, ABCF1, ADNP, AKAP8L, AKR1B1, ANP32A, ANP32B, ANP32E, AP3B1, ARHGDIA, ARHGDIB, ATOX1, ATP5F1E, ATP5ME, ATP5MJ, BKGD, BRD3, BTF3, CALR, CANX, CARHSP1, CASZ1, CBR1, CBX1, CBX5, CCAR1, CD9, CDC37, CDC42, CHD4, COXFA4, CPPED1, CSTB, CTSC, DDT, DNASE2, DYNLL1, DYNLL2, DYNLRB1, EIF1, EIF2B5, EIF3C, EIF5, ELOB, ENO1, EPB41L2, ESD, ETHE1, FAH, FDX2, FIP1L1, FKBP15, FKBP1A, FKBP2, FKBP3, FOLR2, FTSJ3, GCSH, GGCT, GLO1, GM2A, GPX7, HEBP2, HEXIM1, HINT1, HNRNPUL2, HSP90AA1, HSP90AB1, IK, IMPA1, LOC102724023, LSM4, LUC7L, MATR3, MIA3, MPST, MRPS18A, MT-ATP6, MT-ATP8, MT-CO1, MTAP, MTPN, MYL12B, MYL6, NAP1L1, NASP, NDUFB7, NHERF2, NIT2, NPC2, NQO2, NUCLEOLIN, NUDT1, PAFAH1B2, PAFAH1B3, PCM1, PDXK, PEBP1, PES1, PGAM1, PHPT1, POSTN, PPIA, PPM1G, PPP1R12A, PPP2CA, PPP2CB, PREP, PRKACA, PRKCSH, PRPF40A, PSIP1, RAC1, RBM26, RBM28, RBM3, RBM39, RBM8A, RBP1, RBX1, RPE, RPS12, RPS15, RPS17, RPS20, RPS21, RSF1, SAFB, SART1, SDF2L1, SEC63, SELENBP1, SET, SF3B2, SLC4A1, SLIRP, SLK, SLTM, SMARCC2, SNRNP70, SNRPD2, SOD1, SPTAN1, SPTBN1, SRRT, SRSF1, SRSF5, SSRP1, ST13, SUPT16H, SUPT6H, TBCA, TOP1, TOP2B, TPI1, TXN, TXNDC12, TXNL1, U2SURP, UBE2V2, UBTF, UFM1, UQCRQ, VKORC1L1, VPS29, XTBD1, ZNF207, ZNF326
Column: 12014_2020_9300_MOESM2_ESM.xlsx-Table_S4-Unnamed_3

Genes (137): AAMDC, ABCF1, ADNP, AKR1B1, ANP32A, ANP32B, ANP32E, AP3B1, ARHGDIA, ARHGDIB, ATP5F1E, ATP5ME, ATP5MJ, BKGD, CALR, CANX, CARHSP1, CBR1, CBX1, CBX5, CCAR1, CDC37, CDC42, CHD4, COXFA4, CTSC, DDT, DNASE2, DYNLL1, DYNLL2, DYNLRB1, EIF1, EIF3C, EIF5, ELOB, ENO1, EPB41L2, ESD, ETHE1, FAH, FDX2, FIP1L1, FKBP15, FKBP1A, FKBP2, FOLR2, FTSJ3, GCSH, GLO1, HEBP2, HINT1, HNRNPUL2, HSP90AA1, HSP90AB1, IK, IMPA1, LOC102724023, LSM4, MATR3, MIA3, MPST, MT-ATP6, MTAP, MTPN, MYL12B, MYL6, NAP1L1, NASP, NIT2, NPC2, NQO2, NUCLEOLIN, NUDT1, PAFAH1B2, PAFAH1B3, PDXK, PEBP1, PES1, PGAM1, PHPT1, POSTN, PPIA, PPM1G, PPP1R12A, PPP2CA, PPP2CB, PREP, PRKCSH, PRPF40A, PSIP1, RAC1, RBM26, RBM28, RBM3, RBM39, RBX1, RPS15, RPS17, RPS20, RPS21, RSF1, SAFB, SART1, SDF2L1, SEC63, SELENBP1, SET, SF3B2, SLIRP, SLK, SLTM, SMARCC2, SNRPD2, SOD1, SPTAN1, SPTBN1, SRRT, SRSF1, SRSF5, SSRP1, ST13, SUPT6H, TBCA, TOP1, TOP2B, TPI1, TXN, TXNL1, U2SURP, UBE2V2, UBTF, UFM1, VKORC1L1, VPS29, XTBD1, ZNF207, ZNF326
Column: 12014_2020_9300_MOESM2_ESM.xlsx-Table_S5-Unnamed_3

Genes (65): ACTA2, ALDH1A3, ANGPTL2, ANXA1, APCS, APOA4, APOE, BAG5, BDH2, BLOC1S3, BORCS6, C1QB, C1S, CD180, CDH11, CPN2, CRYAB, CYBRD1, CYLD, DHX38, DNAJB4, EEF2K, EFEMP1, EFEMP2, EMILIN1, EMILIN2, F13B, FBLN5, GSDME, GSK3B, HABP2, KCTD12, LYPD3, MFAP4, MIF4GD, MKRN2, MLPH, MRPS18A, MYL9, MYLK, NDUFB9, NOTCH3, NT5E, PCNT, PDE4DIP, PDLIM3, PLTP, PNN, PPP2R5A, PPP3CB, PPP4C, RALGPS2, RCC1L, RPS15, SENP3, SERPINA1, SERPINA7, SERPINF1, SERPING1, SH3BGRL2, SREK1, TGFBI, TPD52L2, UCHL1, VTN
Column: 12014_2020_9300_MOESM2_ESM.xlsx-Table_S9-Unnamed_3

Genes (65): ACTA2, ADH1B, AGT, AHSG, ALDH1A3, AMBP, ANXA1, APOA1, APOA4, APOE, C3, C5, CARD14, CAV1, CDH13, CERS6, CFB, CP, CRYAB, CYP27C1, ECM2, EHD2, EMILIN2, F13B, F2, FBLN5, GC, GPX3, GSN, HABP2, HPX, HRG, KCTD12, KLKB1, KNG1, LAMA2, LAMC1, LBP, LUM, MFAP4, NDST1, NOTCH3, OGN, PCNT, PDLIM3, PGR, PPP2R5A, PPP4C, PRELP, RAB27B, RBP4, RILPL1, SERPINA1, SERPINA3, SERPINA6, SERPINA7, SERPINC1, SERPINF1, SERPINF2, SERPING1, SHBG, TAGLN, TPD52L2, UCHL1, VTN
Column: 12014_2020_9300_MOESM2_ESM.xlsx-Table_S11-Unnamed_3

Genes (30): AGT, AHSG, ANXA1, APOA1, APOE, C3, C5, CAV1, CDH13, CP, ECM2, EMILIN2, F2, FBLN5, GSN, HRG, KLKB1, KNG1, LAMA2, LAMC1, LUM, MFAP4, OGN, PRELP, SERPINA1, SERPINC1, SERPINF1, SERPINF2, SERPING1, VTN
Column: 12014_2020_9300_MOESM2_ESM.xlsx-Table_S13-Supplementary_Table_S13_Select_stroma-associated_GO_terms_from_Table_S12_and_the_proteins_from_Table_S11_that_map_to_them

Paper: PMC7648272
